Paper: PMC4991466
Gene lists read by software from the paper's tables and supplementary files (Rummagene). Names were converted to human gene symbols, whatever the organism studied; row order is not kept.

Column: oncotarget-07-20440.nxml--Gene_Symbol
Caption: to assess the level of enrichment of the target in the cancer endothelium (Table **3**)  Selection of genes of interest for further investigation and validation based on gene enrichment and expression level in the tumour endothelial isolatesSTRA6GRIN2DFNDC1GPR4RGS5TGM2KCNJ8OR51E1
Genes (18): CXCL8 LOXL2 LOX ANTXR1 CD86 IGFBP7 TNC SPARC ANGPTL2 ESM1 PLXDC1 PDGFRB PGF HEYL ANGPT2 APLN HLA-DRA NRP1

Column: oncotarget-07-20440.nxml--Unnamed_0
Genes (8): GPR4 STRA6 RGS5 OR51E1 KCNJ8 GRIN2D TGM2 FNDC1
